Paper: PMC6913168
Source: Rummagene, which extracts columns of genes from supplementary tables. Genes are given as human symbols even where the study used another organism, and not in the table's order.

Column: OMCL2019-2841814.nxml--Gene_ID
Caption: TFs in response to oxidative stress. We identified 30 upregulated and 18 downregulated TFs (**Table 4**)  Differentially regulated transcription factors between control and 250 μM H2O2 for 48 h and their putative functions. These genes passed the FDR threshold < 0.05 and abs.log2FC of 2Neuronal/brain development/psychiatric/mental retardationMYT1LDLX3PITX3FOXJ1NHLH1EGR3ZNF804BSOX21GBX1BARHL2TCF4ZFHX4MEIS2SETBP1TFAP2BImmune systemFOXN1TBX21IKZF1IRF6Pluripotency/EMTSNAI1KLF4ZEB1GRHL2Growth/proliferation/differentiation/developmentSP6FOXL1FOSBEGR1OVOL1EHFInsulin/diabetesINSM2ISL1CardiovascularHAND2MetabolismSkin developmentCell death/survivalCSRNP3
Genes (24): COL3A1 CEACAM6 KRT19 BPIFB1 PI3 MFAP4 CD93 LCN2 SERPINB3 KRT16 STEAP4 ALAS2 RNASE1 ARHGAP36 KRT6A ISL1 SLPI MAB21L2 HAND2 PIGR SAA1 KRT13 S100A9 KRT5

Column: OMCL2019-2841814.nxml--Gene_symbol
Genes (25): PI3 CEACAM6 COL3A1 MFAP4 KRT16 KRT19 KRT6A S100A9 SAA1 CD93 KRT5 PIGR STEAP4 MAB21L2 ARHGAP36 RNASE1 BPIFB1 HAND2 SLC6A14 ALAS2 SERPINB3 LCN2 SLPI ISL1 KRT13

Column: OMCL2019-2841814.nxml--Putative_function
Genes (33): FOXN1 BARHL2 GBX1 ISL1 KLF4 EGR1 MEIS2 ZNF804B TCF4 FOXJ1 HAND2 EGR3 PITX3 TFAP2B SNAI1 SOX21 SETBP1 INSM2 IKZF1 FOXL1 MYT1L ZEB1 IRF6 GRHL2 SP6 FOSB CSRNP3 OVOL1 DLX3 TBX21 EHF NHLH1 ZFHX4
